Paper: PMC11982707
Gene lists read by software from the paper's tables and supplementary files (Rummagene). Names were converted to human gene symbols, whatever the organism studied; row order is not kept.

Column: ALZ-21-e14604.nxml-TABLE_2-Gene
Genes (6): PRKD3, FERMT2, SPPL2A, HS3ST5, GRN, PLEKHA1
